Paper: PMC11590625 (part 2 of 2)
Gene lists read by software from the paper's tables and supplementary files (Rummagene). Names were converted to human gene symbols, whatever the organism studied; row order is not kept.

Column: 13046_2024_3228_MOESM8_ESM.xlsx-ET-24_vs_CTRL-ENSEMBL
Genes (754): USP6NL ARHGAP15 ANXA10 SS18 MARCHF1 DBI PTPN4 ZFPM2 ADAM12 MAGEB2 SYT16 SLC2A1 KIAA1217 DIAPH3 EHF PANK3 NDNF MEIS2 PAK4 FOXN3 ASB13 GPR135 APP ENOX1 BCAS3 PRAG1 METTL15 ZNF202 CHRNA9 FHIT ZNF750 SOX9 ADAMTSL1 KIAA0319L MIOS CTNNA1 CCDC90B SPG21 ELF1 CAMK1D ITGA5 ASCL1 GRID2 RTKN2 ARMC3 UNC45B SASH1 MTSS1 ANKRD28 HSF2 WDR75 MPZL1 WWOX MRLN MMP14 CCBE1 NR2F2 PRKCE TRAF3IP2 ADCY1 ACOD1 SELE FAM50B ATP5MC2 AEBP2 SUGCT FANK1 ST3GAL1 HMHB1 GUCY2F STK39 BICC1 TULP4 MTUS1 AFF1 KRT77 STON2 SURF6 CAAP1 TAF1 BARX2 NDFIP2 ICA1L BTG1 PTGDR CLIC5 ACTL6A USH2A EML1 C11orf87 RUNX1T1 ATF6 PXDNL PTPRD ARNT NRP1 RASGRF2 OTULINL CDK14 JARID2 FBP2 TNFAIP8 ZXDA SEL1L CHRM3 ANKRD46 CETN1 FAM174B IWS1 RBM44 LRFN2 ADGRL4 HDX NFIA ROR1 HDAC9 PPP1R14C SLITRK6 CYP27C1 PLXNC1 TENM2 FKBP11 COL15A1 NAV2 ZNHIT6 RAPGEF6 KCND2 PMAIP1 TSN RBFOX1 ROBO2 ZNF385D RUNX1 ADGRL3 RFWD3 ARHGEF3 PUS10 LRRC9 ATXN10 LECT2 CR1 ZNF608 AMOTL1 ZNF609 ATP2B4 FGD4 STAM2 RBMS3 DCLK3 REXO2 LIPG KCNH7 LAMA4 DSEL DYM MARCHF8 NDUFS4 TRABD2A TANK IL24 KRTAP19-8 CHODL DLG1 INSIG2 PTBP2 SLC16A9 CLEC14A ARID1B ADAMTS17 ZNF281 C8orf34 MID1IP1 PTGER4 LRIG3 CDCA7L MAP2K6 TXLNB GPR174 SAMD3 ZHX2 FAM3C VGLL4 SFRP1 MAF HRH1 GJA1 CAPZB GRIN3A TBCA SLC19A3 VPS13C UBASH3B FUT8 MYO16 ABCA10 MPDZ SLC45A1 TMEM192 OPHN1 PDE4B APOBEC4 TIAL1 MAD2L1 TMC1 LIMCH1 ZFP36L1 PCDH19 ABCD2 SVIL MTAP TRPM6 CSRNP3 CCDC170 NCOA3 WSCD2 BMPR1A NOL8 NHSL1 PEX11A BMPER TMEM164 SMC2 RORB RAB3IP DCHS2 PTEN PDE3A SYT4 TBC1D5 SLC8A1 TTPA TSC22D1 LRP12 IBTK ANGPTL2 ARL4A LITAF NLGN4X MGAM2 OLFM3 GRB14 VAPA SEPTIN9 CFAP73 DCSTAMP FAH COBL ITGB5 SRSF4 CDO1 SPATA31C2 ANXA2 FLNB TSHZ3 TENT5A ZNF804A SMIM21 MTDH TMEM200A SERPINE2 NXPE2 EXT1 SLC9A9 BMPR1B PDZRN3 STXBP6 OSR1 SAFB XYLT1 TBC1D1 FOXL1 CFAP221 DAB1 GRM7 PTGFRN KCNMA1 PDGFC PRICKLE1 TMEM132D UBR2 ZDHHC14 PSMD7 UNC5D PEDS1-UBE2V1 ACTBL2 PRR16 SERBP1 DYRK3 SGCZ PCBD1 EML4 SVEP1 FGF10 VGLL2 GXYLT2 LHFPL6 LRRTM4 CD36 GPAM PLCB4 HECW2 ACAT2 CARD11 GPR153 SLC28A3 PDHX TLE4 ERRFI1 DTD1 SLMAP MTERF2 CHST9 KDM2A WDR82 AFG2A NF2 DDHD1 SERPINE1 TPK1 ADGRL2 BRINP3 TMEM108 KCNA2 NGEF EPM2A PTPRU CCDC172 SLC16A7 ETS1 IQGAP1 CREB5 ULK2 CD44 PCDH10 REG3G ACTR3B CALN1 SORL1 SULF1 DYSF KITLG CNIH3 PGAP1 PRRX1 MAPK10 SPARCL1 CSMD1 HHAT ASAP1 NOVA1 ANKRD30A PRIMA1 LYPLAL1 DIPK1A ZNF683 GPC4 HMGN3 JCAD ZNF827 PHACTR3 UST CEP120 RALGAPA2 SLC39A10 MEAK7 BCHE SESTD1 SMYD3 C10orf90 DNAH9 C1QB AGTPBP1 RIPOR2 HS3ST2 MAGI1 VRK2 KHDRBS3 PI15 MTHFD1L FRMD6 SLC25A43 MVB12B TMEM26 SLC5A11 KCTD2 SULT1C3 CHI3L1 KIAA0040 SCMH1 NCF4 TMSB4X RIPK2 TNFRSF11A MEP1B SCARB1 KICS2 TMEM229A OSBP HDGFL1 DGKI GNAL FTCDNL1 SCML4 ANTXR1 UBE2K TRIP12 PELO KCNA5 SOX6 AKAIN1 FGFBP1 CACNA1E DKK2 MACROD2 RERE FTO CRADD VCAN CSNK1A1L DPYSL2 PBX1 ZNF703 THSD4 SH3PXD2A GBE1 DDX18 CA12 MMP16 PDE4D SH3BP4 KLF6 ZFHX4 STK24 MYO18B NDRG1 CTH ARHGAP20 CEP41 BMP5 CYLC2 CFAP300 WWC1 IGF2R PRLR TACC2 CNTN5 CYP1B1 MCHR1 MGMT NCKAP5 POT1 PATJ GABRA2 CDH2 FAT1 NRG3 NIPAL2 SIL1 TPRG1 PMFBP1 NT5E PTPN14 FOXO3 POM121L12 GLI2 IL1R2 BNIP3L KANK1 EPM2AIP1 GMDS FNDC3B IFT81 TARS2 TLE1 ST8SIA4 C7orf25 CNDP2 CPB2 PCMTD1 EGLN3 SLC26A7 ERC1 SOX11 DCPS SLITRK1 GIMD1 ROBO1 NRP2 SRPK2 CERK SPTLC3 EVL PRKN SYNPO2 SLC35F4 SNCA NPAS2 APOB BCAR3 RGS18 LATS2 CCL5 CTTNBP2 PLEKHG1 LRCH3 NUF2 ATP1B1 PPARG SEMA3E ARHGEF7 QTGAL HCCS FOXP1 KCNAB1 MAPRE2 GC SPIDR WDR38 RFPL4B RAG2 GYPC NREP ZNF385B CIB4 PCDH7 P3H2 RASGEF1B FAM20A VMP1 TYRP1 FRMD3 FHAD1 CCNG1 LMO2 WDPCP ECE1 KALRN SEPTIN11 ZBBX PCNX2 TMEM182 SRP19 NAF1 ZEB1 GALNT2 SPZ1 IRF2BPL ZNF621 FAP SRGAP3 NECTIN1 PEAK1 MYO3A NR3C1 ZPLD1 APCDD1 VWC2 GAB1 SGCD CDYL EBF1 CRIM1 TNPO1 ANXA5 ZNF236 GAS1 NR4A3 PIP4K2A PKN2 TMEM168 LAMA2 UBE2E2 SLC17A8 KCNK2 TMTC2 DYRK2 ZNF438 STUM COX7B2 MRPS27 STK17B CCDC167 YAP1 GPR84 ZNF521 SOX4 TSPAN8 ALDH1A3 INSC TMED4 SBSPON TBC1D9 CLIC4 CD200 PTHLH KRCC1 MPP7 LRRN3 EFR3A INTU PRELID2 SBF2 LYSMD4 CENPP EPYC SLC30A1 FAM110B SREBF1 C1orf87 AMPD3 RPA4 PRDM1 APBB2 IFNK RGS2 USP13 KDR PUM3 BTBD3 NRG1 DST AGA GRIA1 NAT10 TMEM200C KLF4 USP3 BASP1 CDH20 NTRK2 IRF2BP2 SRD5A3 FAT3 IZUMO3 TINCR PLXNA2 TBC1D19 NOCT NMUR2 PARD3 PLOD2 FN1 LIPC SLC4A4 NR3C2 ATP23 HIVEP2 FERMT2 MCAM PALS1 SGIP1 FZD6 GULP1 PLAAT2 TERF1 COL4A2 NCOR2 DDAH1 STAG2 DUSP29 CXCL8 ATXN3 C10orf71 GNL3 JADE1 SORCS3 CA10 NIT1 LUM TSLIG3A LY86 NTM INPP4B COLEC12 BNC2 EBF2 HNMT FOXQ1 LAMB1 CCDC59 PLXDC2 FBXL7 FGGY RAPGEF2 SATB2 SLCO2B1 LURAP1L ZNF697 PPHLN1 MME FST AMBRA1 PAK3 ARAP2 ATOH8 TBX3 TP63 MAP4K4 NFIB IPO8 PRDM5 CCDC102B TRIM32 LGSN ZMYM4 SEMA6D SATB1 REEP3 MINAR1 NAT1 MARK1 RNF111 FAM9A OGDH HTR1B TRPS1 VPS13D SGK1 PDHA2 LHX8 GSAP LPIN1 HELZ ESM1 PPID PTPRG ATXN1 LRRTM3 ASXL2 UBN1 SRI PRMT8 CACNB4 ALPL HSPH1 ZBTB20 RBP7 B3GALT2 MTCL1 TBC1D4 SLCO4C1 PPP1R36 DOCK5 KAZN AKIRIN2 LNPK PRKD1 NUAK1 FAM13C MAN1C1 DAB2 TSHZ2 PDGFD RFX6

Column: 13046_2024_3228_MOESM8_ESM.xlsx-ET-24_vs_CTRL-SYMBOL
Genes (753): APOBEC4 FHIT ZNF609 ZNF703 TNFAIP8 OLFM3 PDE4B SLC30A1 ARNT FGGY ZBBX SATB2 EXT1 SORL1 LIPC KIAA1217 MTHFD1L DAB2 SRPK2 NIT1 CLIC5 PSMD7 ARHGEF7 MYO18B TP63 PANK3 MEP1B ZFHX4 KICS2 DKK2 CIB4 FNDC3B PEX11A MTERF2 HSPH1 RAG2 NAT10 SLC16A9 SREBF1 NIPAL2 TBC1D9 DCLK3 HHAT SFRP1 CALN1 TSLIG3A MIOS FST PTHLH PRMT8 ZNF202 PDE3A ADGRL4 ZDHHC14 STAG2 FAM13C SOX6 FKBP11 APP PLXDC2 KITLG SLC8A1 ENOX1 TMEM192 SMC2 TMEM26 FAH VCAN RTKN2 MAF APBB2 NOL8 HTR1B REXO2 CCDC167 NDRG1 PPP1R14C UBN1 PDE4D TMEM168 NRP2 STON2 GLI2 VMP1 UBASH3B CFAP221 TIAL1 CARD11 CR1 STXBP6 ASCL1 TRIM32 SLC45A1 POM121L12 DST BTBD3 LURAP1L CA12 ZNF385D NCOA3 TNPO1 RFPL4B PPARG TMEM200A SLCO4C1 MACROD2 INTU PEAK1 SPARCL1 MID1IP1 CYP1B1 SVEP1 GABRA2 LYPLAL1 GRIA1 MEAK7 SH3PXD2A SLC35F4 IRF2BP2 PRDM5 DPYSL2 CHI3L1 CENPP FGD4 APCDD1 CETN1 GAS1 NOVA1 GXYLT2 PTPRD SLC39A10 REEP3 GPR153 LYSMD4 MINAR1 IL24 PELO GRM7 PRDM1 MEIS2 CRADD PXDNL MAP2K6 FAT1 CHRM3 ICA1L OPHN1 CDH2 ROR1 FAT3 FZD6 TMEM108 FUT8 TRIP12 ZNF750 PTPRU EHF COBL ARHGAP20 TENT5A SLC19A3 ACTR3B WWOX MPDZ ECE1 IFNK PAK3 DYM ZXDA REG3G ACTL6A IWS1 STK24 ZNF438 KHDRBS3 CHODL JARID2 SPTLC3 FRMD6 ROBO1 NDUFS4 TANK ATXN1 UBR2 ATP2B4 TACC2 TBC1D5 SGIP1 GRID2 FOXQ1 TRPS1 TSHZ3 NFIA DDHD1 RFWD3 CYP27C1 DCPS PTPN14 SVIL ASB13 CCDC172 ATXN10 NUF2 EGLN3 MARK1 LHX8 EML1 METTL15 KCNK2 C11orf87 LRCH3 PBX1 NR3C1 MPP7 UST USP3 ETS1 ADGRL3 TPRG1 VAPA AFF1 PDHX VPS13D LUM SNCA GC EBF2 CFAP300 AGA ANXA10 SYT4 SPG21 KAZN SPIDR KRCC1 CCDC59 NF2 USH2A POT1 KIAA0319L FOXN3 GYPC PLOD2 RPA4 TSC22D1 NOCT HSF2 TBX3 SERBP1 C1orf87 DCHS2 LRRTM3 PTPRG SGK1 CA10 CPB2 CACNB4 GPR174 CREB5 LIMCH1 DDX18 EPM2A TRPM6 BCHE VRK2 WDR82 TINCR MGMT NR2F2 DYRK3 CCDC90B RBP7 MTDH USP6NL TRABD2A RNF111 TMED4 TAF1 ROBO2 SERPINE1 PATJ ERC1 CACNA1E NAV2 HNMT QTGAL VGLL4 CD200 CTNNA1 TMSB4X PTPN4 SYT16 MYO3A ZNF521 GPC4 LRP12 RBM44 RIPOR2 FBXL7 C10orf90 IZUMO3 BTG1 DCSTAMP ATF6 DBI MAP4K4 CCNG1 ZFP36L1 CDYL PLCB4 HDAC9 NUAK1 MRPS27 ZMYM4 KRTAP19-8 EPYC PCDH10 BARX2 MCHR1 NRG1 PRAG1 SCMH1 ZNF621 ALPL SPATA31C2 BNIP3L NHSL1 LRRN3 STK17B CERK ZNHIT6 DLG1 CSRNP3 OTULINL MAGI1 MARCHF1 EBF1 RBMS3 CCBE1 PRIMA1 SEMA6D PTEN SRP19 GULP1 PUM3 AEBP2 TXLNB ANKRD30A SEPTIN11 ABCA10 SLC4A4 TMEM164 SLCO2B1 ARL4A TBC1D1 RIPK2 HMGN3 FOXL1 BMPR1B COL4A2 BNC2 SGCD FANK1 ITGA5 ZBTB20 ATXN3 ZNF697 GMDS ST3GAL1 EFR3A KRT77 CDH20 GNL3 ZNF608 HS3ST2 KIAA0040 NFIB SCML4 CAAP1 HIVEP2 CD44 HRH1 SAMD3 STUM WDR38 MYO16 SLITRK6 DAB1 CDO1 USP13 NAF1 FAP SATB1 JADE1 ZNF385B PDGFD FGFBP1 MAPK10 ST8SIA4 KCNAB1 OGDH PCDH7 GALNT2 IRF2BPL RUNX1T1 FAM110B WSCD2 PTGER4 SH3BP4 CHRNA9 ATOH8 SLC26A7 UNC5D PEDS1-UBE2V1 NMUR2 ADAM12 ELF1 KLF6 NRP1 DGKI SEMA3E NCKAP5 PUS10 FBP2 OSBP SULF1 PCDH19 DIAPH3 TBC1D4 TENM2 ZFPM2 GSAP GRIN3A TPK1 RBFOX1 LRRC9 PDHA2 DUSP29 ACOD1 CAMK1D SLITRK1 SRGAP3 CFAP73 COLEC12 CHST9 AKIRIN2 CD36 SYNPO2 GBE1 LNPK GIMD1 HDX KDM2A NDNF ASXL2 PRKD1 INSIG2 FTO INSC CDK14 FERMT2 PARD3 SLC5A11 SAFB MAD2L1 AGTPBP1 NCOR2 HDGFL1 SESTD1 SUGCT FGF10 ITGB5 MTSS1 GAB1 RGS18 BASP1 MAN1C1 FAM3C PRKN MVB12B ATP23 SCARB1 FHAD1 TSHZ2 LAMA2 C1QB XYLT1 ERRFI1 ZNF236 BCAR3 DYSF IFT81 APOB LECT2 TMEM229A TERF1 TBCA B3GALT2 KCNMA1 YAP1 NT5E GRB14 IBTK KALRN DYRK2 PPP1R36 HECW2 LRIG3 NREP IPO8 FAM174B FOXP1 RGS2 EPM2AIP1 WDPCP NCF4 DSEL VPS13C BMP5 C8orf34 STK39 SIL1 RAB3IP SASH1 ARAP2 CLIC4 SRD5A3 GNAL ADAMTS17 ALDH1A3 ARID1B CSNK1A1L SELE PGAP1 IL1R2 ARHGAP15 HCCS AMBRA1 RERE INPP4B PLXNC1 NR3C2 NLGN4X KCNA2 LAMA4 FAM20A PALS1 LAMB1 SOX4 TSN RASGRF2 STAM2 PRICKLE1 MMP14 ACTBL2 MTAP PRKCE MMP16 SLC2A1 LRRTM4 ZEB1 SRI AMPD3 COX7B2 SLC28A3 PDZRN3 PPID FOXO3 SLC25A43 TMEM132D KCNH7 KCND2 PLXNA2 SLC17A8 LPIN1 SRSF4 NDFIP2 MCAM ULK2 SBSPON PRRX1 C7orf25 SOX11 CCL5 PCBD1 SLC9A9 LATS2 CCDC170 VWC2 SULT1C3 THSD4 SLMAP ANXA2 CRIM1 PKN2 CNIH3 ADGRL2 MPZL1 COL15A1 TMTC2 ANKRD28 ANTXR1 TRAF3IP2 SPZ1 DIPK1A AKAIN1 PIP4K2A IGF2R FAM50B SEL1L PCMTD1 HMHB1 ACAT2 ZNF281 UBE2E2 GJA1 FRMD3 CNTN5 UBE2K ZHX2 NAT1 RALGAPA2 SURF6 ATP5MC2 DTD1 NR4A3 SERPINE2 PAK4 KLF4 SMIM21 FTCDNL1 MME LY86 FN1 OSR1 SS18 TLE4 EVL SMYD3 NXPE2 ANGPTL2 AFG2A RASGEF1B PLEKHG1 PCNX2 CEP41 PLAAT2 ADAMTSL1 RORB ATP1B1 SOX9 ADCY1 HELZ UNC45B ARHGEF3 MAGEB2 BMPR1A MARCHF8 NTM SLC16A7 TSPAN8 PPHLN1 CXCL8 DDAH1 LMO2 ZPLD1 TTPA FLNB PMFBP1 DOCK5 LGSN CYLC2 DNAH9 WWC1 MTUS1 PTGDR CLEC14A KANK1 MRLN PRR16 TLE1 LRFN2 NRG3 TMEM182 GUCY2F LHFPL6 PHACTR3 NECTIN1 CSMD1 BICC1 RAPGEF2 AMOTL1 BCAS3 RAPGEF6 MAPRE2 ESM1 PI15 TBC1D19 KCTD2 TYRP1 TARS2 CAPZB MGAM2 NGEF P3H2 CEP120 ANKRD46 BMPER SORCS3 PRLR VGLL2 TMEM200C C10orf71 TMC1 KCNA5 FAM9A NPAS2 ZNF827 CNDP2 TULP4 PDGFC GPAM ARMC3 SEPTIN9 CTH NTRK2 ABCD2 KDR TNFRSF11A WDR75 BRINP3 PRELID2 GPR84 CCDC102B CDCA7L EML4 MTCL1 LITAF GPR135 ZNF804A ZNF683 SBF2 IQGAP1 PMAIP1 ASAP1 PTGFRN PTBP2 ANXA5 JCAD RFX6 CTTNBP2 LIPG SGCZ
